Paper: PMC11720219
Gene lists read by software from the paper's tables and supplementary files (Rummagene). Names were converted to human gene symbols, whatever the organism studied; row order is not kept.

Column: ijms-26-00166.nxml-Table_1-Epigenetic_Mechanism
Genes (9): BCL2, CCND1, CDH1, ESR2, FOXA1, GPER1, GREB1, PTEN, TFF1
